Paper: PMC9898104
Source: Rummagene, which extracts columns of genes from supplementary tables. Genes are given as human symbols even where the study used another organism, and not in the table's order.

Column: v1.xml-Table_1-Target
Genes (10): DLG4 GFAP C3 SYP GAPDH GRIA1 MAP1LC3A GRIA2 TJP1 CLDN5
